Paper: PMC6503015
Source: Rummagene, which extracts columns of genes from supplementary tables. Genes are given as human symbols even where the study used another organism, and not in the table's order.

Column: MGG3-7-e602-s001.docx-0-gene
Caption: with our reported pipeline (Kuhnen et al., 2014) for rare de novo variants (Table **S1**)  Click here for additional data file
Genes (8): DNM1L, EIF2B5, FREM2, HDAC4, HEATR5B, HSD11B1, LARP1, RASSF4
